Gene lists read by software from the paper's tables and supplementary files (Rummagene). Names were converted to human gene symbols, whatever the organism studied; row order is not kept.

Genes (24): CCR3 CCR5 CCR7 CD28 CD38 CD4 CD44 CD8A CTLA4 ENTPD1 HAVCR2 ICOS IL2 IL7R ITGA1 ITGAE KLRG1 LAG3 PTPRC RUNX3 SELL SPP1 STAT4 TIGIT
Column: 12943_2023_1768_MOESM1_ESM.docx-3-Unnamed_0
Caption: were approved by the Ethics Committee of the Chinese PLA General Hospital. (ClinicalTrials.gov identifier: NCT0296**1**)  Additional file 1: Figure S1. Large scale demethylation is initiated by DAC. Figure S2. Dynamic expression changes of important immune related genes. Figure S3. Tsne analysis of T cells in peripheral blood and spleen after Runx3 conditional knockout in CD8+T cell. Figure S4. Tsne analysis of T cells in peripheral blood and spleen after PD-1 and DAC+PD-1 treatment in Runx3flfl mice. Figure S5. CD8+ level did not changed when treated with PD-1 or DAC/PD-1. Table 1. Patient charcateristics. Table 2. Primer sequences for mRNA quantification. Table 3. Antibodies for flow cytometry. Table 4. Antibodies for Mass cytometry

Paper: PMC10186650
